Paper: PMC10894362
Gene lists read by software from the paper's tables and supplementary files (Rummagene). Names were converted to human gene symbols, whatever the organism studied; row order is not kept.

Column: jtd-16-01-161.nxml-Table_2-Characteristics_factors
Genes (19): TP53, FLT3, MYC, EGFR, AKT1, ROS1, ALK, PIK3CA, KRAS, IDH2, RET, JAK2, TERT, ARCN1, ERBB2, BRAF, NF1, NRAS, MET

Column: jtd-16-01-161.nxml-Table_3-Characteristics_factors
Genes (22): ERBB2, ARCN1, MET, CDKN2A, MYC, TP53, RET, ROS1, CTNNB1, NF1, TERT, NRAS, EGFR, IDH2, BRAF, ALK, JAK2, CD274, KRAS, AKT1, FLT3, PIK3CA
